Paper: PMC4300609
Gene lists read by software from the paper's tables and supplementary files (Rummagene). Names were converted to human gene symbols, whatever the organism studied; row order is not kept.

Column: 12891_2014_Article_2379.nxml--Gene
Caption: with Takara System according to manufacturer’s protocol (Takara). RNA was quantified spectrophotometrically based on A**2**  Primer sequences for RT-PCR analysisMMP1MMP3MMP13ADAMTS4ADAMTS5AggrecanCOL2A1Beta-Actin
Genes (6): MMP1 MMP13 ADAMTS4 ADAMTS5 MMP3 COL2A1
